Paper: PMC7508925
Gene lists read by software from the paper's tables and supplementary files (Rummagene). Names were converted to human gene symbols, whatever the organism studied; row order is not kept.

Column: v1.xml-Table_2-Unnamed_2
Genes (9): CLCN7, CLN3, CTNS, HGSNAT, LMBRD1, MCOLN1, MFSD8, NPC1, SLC17A5
